Paper: PMC3769859
Source: Rummagene, which extracts columns of genes from supplementary tables. Genes are given as human symbols even where the study used another organism, and not in the table's order.

Column: main.nxml--Gene
Caption: gene expression in cartilage of OA patients and healthy controls using genome-wide microarray analysis35. **Table II**  Genes identified through expression profiling in osteoarthritic cartilage with >10 fold change + or −, annotated with known pain role, grouped according to biological role. Genes with no pain role not shown. OA microarray data from35LIFIL8CXCL2CCL2CXCL14CCL3MMP13PDE4BJMJD3IGF1TNCPOSTNRGS1AQP1PENKMARCKSASPNWNT5ASFRP4GeneFKBP5TXNIP
Genes (21): TXNIP, CXCL8, TNC, CCL3, PDE4B, LIF, WNT5A, MMP13, AQP1, CXCL2, RGS1, IGF1, SFRP4, CCL2, FKBP5, POSTN, PENK, CXCL14, KDM6B, MARCKS, ASPN
